Source: Rummagene, which extracts columns of genes from supplementary tables. Genes are given as human symbols even where the study used another organism, and not in the table's order.

Genes (8): RPS13 RPS15 RPS16 RPS17 RPS18 RPS19 RPS20 RPS21
Column: 12325_2024_2939_MOESM1_ESM.pdf-3-S12

Paper: PMC11349831
